Paper: PMC7423896
Source: Rummagene, which extracts columns of genes from supplementary tables. Genes are given as human symbols even where the study used another organism, and not in the table's order.

Column: 41598_2020_Article_70484.nxml--Gene_symbol
Caption: and miRNAs in ccRCC, DECs were confirmed at the first step. A microarray dataset GSE**1**  Basic characteristics of these 6 circRNAsNETO2EGLN3SCARB1ESRP1ALDH1A2SCNN1A
Genes (6): EGLN3, SCNN1A, ESRP1, ALDH1A2, NETO2, SCARB1
